Paper: PMC4183418
Source: Rummagene, which extracts columns of genes from supplementary tables. Genes are given as human symbols even where the study used another organism, and not in the table's order.

Column: pgen.1004648.s014.xlsx-Sheet1-Unnamed_6
Caption: peaks were called for the rifampin treatment using the DMSO treatment as the control (**Table S9**)  H3K4me1 and H3K27ac islands identified by alternate analysis in which the rifampin-treated sample was compared directly to the DMSO treatment as reference.(XLSX)  Click here for additional data file
Genes (46): RASSF8, SBNO2, LAMA5, ASB13, CLMN, SHB, TNS1, VAV2, PTPRF, SUSD1, GNAO1, MTR, KLF13, CUX2, FNDC1, ARHGEF10L, SLC13A5, IGFBP2, ARID1A, ERGIC1, SH3BP4, ADK, SEPTIN9, ORAI1, STRA6, MGLL, CYB5A, SLCO2B1, CNTLN, SDC4, EPHA2, ASPG, BCL3, CDC42BPB, SLC7A10, HDAC4, CDKN1A, RXRA, MYO18A, DHRS3, TSKU, CCDC12, SEC14L4, NFIC, PPP2R2B, CPPED1

Column: pgen.1004648.s010.xls-Sheet0-Table_S5_Ingenuity_Pathway_Analysis_summary
Caption: Redwood City, www.qiagen.com/ingenuity and found enrichment for the PXR/RXR Activation Canonical pathway (Figure S2, **Table S5**)  Ingenuity Pathway Analysis of genes near rifampin induced regions (RIRs).(XLS)  Click here for additional data file
Genes (28): UGT1A1, SCD, CES3, INSR, CYP3A7, CYP2A6, G6PC1, RXRA, CYP2C19, ABCC3, HNF4A, NR1I3, CYP3A4, SULT2A1, ABCB1, PPARGC1A, CYP2C8, NR0B2, FOXO1, CYP2B6, PPARA, NR1I2, ALDH1A1, CES2, NR3C1, CYP2C9, CYP7A1, PAPSS2

Column: pgen.1004648.s010.xls-Sheet0-Unnamed_3
Genes (9): CYP2C19, CYP3A7, CYP2C9, CYP2B6, CYP7A1, CYP3A4, CYP2A6, ABCB1, CYP2C8

Column: pgen.1004648.s008.xlsx-Promoter_Screen-Table_S3_Promoter_assay_results
Caption: We selected 227 promoters for 200 genes (some genes had more than one promoter; **Table S3**)  Promoter assay results.(XLSX)  Click here for additional data file
Genes (201): RNF185, POR, CSTB, NDUFS4, TRIM31, WBP2NL, TXNL1, CLINT1, SLC37A3, RPS16, TRPM7, TBX20, ABCC10, SMC4, NFE2L2, TRIM44, SLC5A11, RRP9, DNMT3A, TF, GAS2, CYP3A5, SLC2A10, TNFRSF11B, CLPTM1, GPX2, SERPINB9, FUCA2, ZC3H7A, CD99L2, STOM, GPX4, CYP24A1, ACSL1, SLC35F6, AP2B1, NHERF4, IRF2, FRY, SLC25A35, CTNNB1, PARP1, AP5Z1, ATP11A, CYP2C9, CLXN, CYP21A2, APBB2, ZDHHC21, HSPA5, USP31, NDUFB2, LBX2, EGLN1, NARS2, ASPH, SRP54, MED31, EFNA1, ABCB4, NBPF3, AGPS, TAX1BP1, RBBP6, CYP2B6, DNAJB9, CA12, CYP2A13, OIT3, LASP1, F13B, QTRT1, DHCR24, RAB12, TSKU, CYB5A, GALM, MAD2L1, PCYOX1, APOO, FKBP2, SHTN1, HERC6, DDX3X, CDC14A, PFKFB3, PERP, MASP2, CDYL, DUS4L, ZNF709, CEP170, CYP1B1, MRPL28, PLPP3, SLC10A7, AGK, BACH1, CYP2C18, RAP2C, MBL2, TACC1, CEACAM1, MAP4K4, FASN, CYP3A7, CREB3L3, ATXN1, GMPS, CREBBP, TRIM37, ARHGEF11, S1PR1, CYP2A7, CHUK, ZNF337, SH2B1, ATP5MC3, SEPHS2, DEPDC5, RNGTT, THRSP, CYP3A4, ACTB, INPP5E, HSD17B13, HERPUD2, EIF3A, CTSH, NBR1, SLF1, RBM5, CYP3A43, UBL3, UGDH, HERC4, SUSD4, RPL28, ARFGAP1, C5orf15, AKR1D1, CYP1A1, IFNGR1, PHF8, ALAS1, PCCA, MAT2B, MOCS1, MT1X, CREB5, PGRMC2, ABCB1, EEA1, AKR1B10, SEC14L1, CYP2C19, DUSP1, MRM1, MIA2, ALMS1, EPHX1, CYP2A6, HSD17B2, AMBRA1, HABP2, PTPRM, FCAMR, CLDN15, NUCLEOLIN, ALDH7A1, CYTH3, FXYD5, ATP1B1, SACM1L, TTC12, PLK2, SERPINE1, SLC25A4, USP3, APBB1IP, ERN1, PRODH2, EML4, ABCC2, WDR19, VDAC2, TMEM44, LPIN1, PTPRK, ETNPPL, AMOT, RBM45, WARS1, STK39, GPRC5B, CNTLN, ELOVL6, DAG1, IFT25, LPP, LYPLAL1

Column: pgen.1004648.s008.xlsx-No_hPXR-Table_S3_Promoter_activity_screen_with_hPXR_transfection
Caption: We selected 227 promoters for 200 genes (some genes had more than one promoter; **Table S3**)  Promoter assay results.(XLSX)  Click here for additional data file
Genes (11): ALAS1, SERPINE1, DHCR24, CYP3A4, PRODH2, CYP24A1, CYP1A1, HERC4, SLC37A3, FKBP2, CYP3A7
